Paper: PMC9808047
Source: Rummagene, which extracts columns of genes from supplementary tables. Genes are given as human symbols even where the study used another organism, and not in the table's order.

Column: Table_3.xlsx-degs-Unnamed_1
Caption: Click here for additional data file
Genes (33): PRKACA, CASP4, PYCARD, GSDMB, GPX4, CASP9, NLRP1, IL1B, GSDME, GSDMA, GSDMD, ELANE, NLRC4, NOD2, IL6, PLCG1, CASP5, AIM2, IL18, CASP1, TNF, NLRP6, PJVK, SCAF11, NLRP3, GSDMC, NLRP7, CASP6, NLRP2, NOD1, TIRAP, CASP3, CASP8
